Paper: PMC11505079
Gene lists read by software from the paper's tables and supplementary files (Rummagene). Names were converted to human gene symbols, whatever the organism studied; row order is not kept.

Column: nihms-2015981.nxml-Table_1-Fs; NIHMS2015981-supplement-supplementary_material.pdf-4-Unnamed_0
Genes (6): ATP5PF, F5, F8, F7, F2, F3
